Paper: PMC11732537
Gene lists read by software from the paper's tables and supplementary files (Rummagene). Names were converted to human gene symbols, whatever the organism studied; row order is not kept.

Column: mmc4.xlsx-Sheet1-Supplementary_Tables_S4_The_differentially_expressed_genes_are_malregulated_in_both_precancerous_and_breast_cancer
Genes (1035): AADAC ABCA6 ABCA8 ABCA9 ABCB5 ABCD2 ABHD17C ABLIM3 ACACB ACADL ACKR4 ACO1 ACSL1 ACSM5 ACSS2 ACVR1C ADAM28 ADAM8 ADAMDEC1 ADAMTS5 ADAMTSL3 ADARB2 ADCYAP1R1 ADGRF5 ADH1B ADH1C ADHFE1 ADIPOQ ADIRF ADM ADRA1A ADRA2A ADRB1 ADRB2 AFAP1L1 AFF1 AGPAT2 AGR2 AGTR1 AHNAK AIFM2 AK5 AKAP12 AKAP19 AKAP9 AKR1C1 AKR1C2 AKR1C3 ALDH1A2 ALDH1L1 ALDH2 ALDH3A2 ALDOC ALKAL2 AMOTL2 ANGPT1 ANGPTL1 ANGPTL2 ANGPTL4 ANGPTL7 ANK2 ANKRD22 ANKRD29 ANKRD35 ANLN ANXA1 AOC3 AP1M2 AP1S3 APBA1 APCDD1 APCDD1L APOB APOBEC3B APOC1 APOL6 AQP7 ARFGEF3 ARHGAP20 ARHGAP6 ARHGEF28 ARHGEF40 ARHGEF6 ARID4B ASPA ASPM ASPNAT ASTN1 ATOH8 ATP1A2 ATP2C2 AURKA AVPR1A BAIAP2L1 BARD1 BBOX1 BCL2A1 BCL6 BCLAF1 BDP1 BGN BHMT2 BICDL1 BIK BIN1 BIRC5 BLM BLNK BMP2 BMP6 BMPR1B BOK BTBD8 BTN1A1 BTNL9 BUB1 BUB1B C10orf90 C14orf180 C19orf12 C1orf56 C8orf88 CA11 CA3 CA4 CA6 CACNA1G CACNA2D1 CALB2 CAMK1 CAPN13 CAPN6 CASZ1 CAT CAV1 CAV2 CAV3 CAVIN1 CAVIN2 CBX2 CCBE1 CCDC178 CCDC186 CCDC3 CCDC50 CCDC69 CCDC85A CCL28 CCM2L CCN4 CCN5 CCNA2 CCNB1 CCNB2 CCNE2 CD248 CD300LG CD34 CD36 CD99L2 CDC14B CDC20 CDC42SE1 CDC42SE2 CDC7 CDCA3 CDCA5 CDCP1 CDH11 CDH4 CDK1 CDKN1C CDKN2C CDKN3 CDO1 CDON CDS1 CEACAM6 CEBPA CELSR1 CENPA CENPE CENPF CENPK CENPU CEP112 CEP15 CEP41 CEP55 CERS6 CES1 CFD CFH CFL2 CHL1 CHRDL1 CHRDL2 CHST9 CIDEA CIDEC CKMT2 CKS2 CLCA4 CLDN2 CLDN4 CLDN5 CLDN8 CLEC3A CLEC4G CLEC7A CLGN CLIC5 CLIP1 CLMP CNTNAP2 COBLL1 COL10A1 COL11A1 COL25A1 COL6A6 COL8A1 COMP CORO2A CORO2B COX7A1 COXFA4L3 CPA1 CPEB1 CPED1 CPM CPXM1 CRABP1 CRABP2 CREB3L4 CREBBP CRHBP CRYAB CSN1S1 CSN2 CSN3 CSRNP3 CTHRC1 CTIF CXCL10 CXCL2 CXCL8 CXCL9 CXCR4 CYP26B1 CYP4F2 CYTH2 CYYR1 DAAM2 DAPK2 DBNDD1 DCAF8L2 DCLK1 DCUN1D3 DCX DDR2 DEFB132 DEGS2 DENND1B DENND2A DEPDC1 DEPP1 DGAT2 DHCR24 DIAPH2 DIPK2B DLC1 DLGAP5 DLK1 DMD DMGDH DMRT2 DMRT3 DNASE1L2 DOP1B DPT DST DTL DTX1 DUSP5 E2F8 EBF1 EBF2 EBF3 ECEL1 ECM2 ECRG4 ECT2 EDN2 EDN3 EDNRB EEPD1 EGLN3 EHBP1 EHD2 ELF5 ELMOD3 ELOVL3 EMCN EMP1 EMX2 ENPP2 ENPP6 ENTREP1 EPB41L5 EPHA7 EPS8L1 ERBB3 ERMP1 ERP27 ESPN ESRP1 ETNK1 ETV3L EXTL1 EZH1 EZH2 EZR F10 F11R F12 F2RL2 FABP3 FABP4 FABP7 FADS3 FAM107A FAM110A FAM110C FAM13A FAM13C FAM162B FAM181B FAM228A FAM3D FANCD2 FANCI FAXDC2 FBLN5 FERMT2 FFAR3 FGF2 FGFBP2 FGFR1 FHL1 FIGN FLVCR1 FMO2 FOLH1 FOLR1 FOXA1 FOXM1 FOXN3 FOXO1 FOXP2 FREM1 FRMD3 FSTL1 FUT9 FXYD1 FXYD3 FZD4 G0S2 G2E3 GABARAPL1 GABRP GALE GALNT15 GALNT16 GALNT6 GALNT7 GARIN5A GATA3 GCC2 GCOM1 GDF10 GFOD1 GGTA1 GHR GINS1 GINS2 GIPC2 GJB2 GLDN GLP2R GLYAT GNAI1 GNAL GNAS GNG11 GNG12 GNG2 GOLGA8A GOLM1 GPAM GPC3 GPD1 GPIHBP1 GPLD1 GPM6B GPR146 GPR160 GPRASP1 GPX3 GRK3 GSN GSTM5 GTSE1 GUCA2B GYG2 GYPC GYS2 H2AC6 H2AC8 H2BC12 H2BC12L H2BC21 H2BC5 H2BC9 H4C11 H4C8 HABP4 HACD3 HBB HCAR3 HELLS HEPACAM HIC1 HID1 HIF3A HIP1 HLF HMGB3 HMMR HOOK1 HOPX HOXA3 HOXA4 HOXA5 HOXA7 HOXA9 HOXC10 HOXC13 HPN HS3ST4 HSD11B1 HSD17B13 HSD17B6 HSDL2 HSPA12A HSPB2 HSPB6 HSPB7 ID4 IFI6 IGF1 IGFBP1 IGFBP5 IGFBP6 IGSF1 IGSF10 IGSF9 ILDR1 INAVA INHBA INSYN2B IQGAP3 IRS2 IRX1 ISG15 ISLR2 ITGA1 ITGA7 ITGB1BP1 ITIH5 ITSN1 JAM2 JPT1 KANK1 KANK3 KANK4 KCNA1 KCNA4 KCNAB1 KCNB1 KCNIP2 KCNJ16 KCNJ2 KCNK1 KCNMB2 KCNS1 KCNT2 KDM5B KIF11 KIF14 KIF20A KIF23 KIF25 KIF26B KIF2C KIF4A KIFC2 KIT KL KLB KLF15 KLF5 KLHL29 KLHL30 KLHL31 KLK8 KLRC2 KMO KNL1 KPNA2 KRT13 KRT15 KRT8 KRTAP21-1 KRTAP21-2 KRTAP6-2 KRTAP6-3 LALBA LAMA3 LAMA4 LAMP3 LAMP5 LARP6 LBP LDHD LEF1 LEP LGALS12 LGR6 LIFR LILRB5 LIPE LLGL2 LMF1 LMNB1 LMOD1 LOXL4 LPL LRP1 LRRC15 LRRC17 LRRC38 LRRC8E LRRN3 LRRN4CL LSR LTBP4 LVRN LYVE1 MAD2L1 MAMDC2 MANEAL MAOA MAP1LC3C MAP3K20 MAP7 MAPK13 MARCKSL1 MARVELD3 MATN2 MATN3 MB MBOAT4 MC1R MCAM MCM2 MDFIC MDK MELK MEOX2 MESP1 MEST MEX3D MFAP5 MFGE8 MGAT4A MGLL MIA MICU3 MIF MKI67 MLLT11 MMD MME MMP1 MMP11 MMP12 MMP28 MMP3 MMP9 MMRN2 MOB3B MOCS1 MPL MPPED2 MRAP MRAS MRGPRF MSI2 MSRB3 MT1M MTARC1 MTFR2 MTHFD2 MTURN MUC1 MUC4 MYBPC1 MYCT1 MYEF2 MYH1 MYH8 MYL11 MYO5B MYO6 MYOM1 MYRIP MYZAP NAALAD2 NALCN NAT1 NATD1 NBPF10 NCAM1 NCAPG NCEH1 NDC80 NDN NDRG2 NECTIN2 NECTIN3 NEGR1 NEK2 NEURL1 NEURL3 NFE2L3 NHERF1 NIPSNAP3B NKAIN3 NKAPL NLGN1 NLGN4Y NMB NMNAT2 NMT2 NMUR1 NNAT NOVA1 NPNT NPR1 NPR3 NR3C2 NRG2 NRG3 NRN1 NSD2 NTF4 NTRK2 NUDT7 NUF2 NUP210 NUSAP1 NWD2 NXPE2 NYNRIN OCLN OIP5 OLAH OLFM4 OLFML2A OMD OPRPN ORC6 ORM1 ORM2 ORMDL1 OSBPL1A OSR1 OVOL1 OXGR1 OXTR P2RY12 PACC1 PAFAH1B3 PALMD PAX9 PBK PC PCDH18 PCDH19 PCDH9 PCK1 PCLAF PCOLCE2 PDE11A PDE2A PDE3B PDK4 PDZD2 PELI2 PEMT PER1 PER3 PFKFB3 PGM5 PHLDA1 PID1 PIGR PIK3C2G PIWIL2 PLA2G4A PLA2G7 PLAAT3 PLAAT5 PLAC9 PLAGL1 PLEKHA6 PLEKHF2 PLEKHH2 PLEKHS1 PLIN1 PLIN2 PLIN4 PLP1 PLPP2 PLPP3 PLTP PLXNA4 PM20D1 PNMA8B PNPLA2 PNPLA7 POSTN POU2AF2 PPARG PPL PPM1F PPP1R14A PPP1R1A PPP2R1B PRC1 PRELP PREX2 PRIMA1 PRKAR2B PRLR PRR11 PRR15 PRR15L PRR5 PRRG3 PRSS36 PRSS8 PSD3 PTBP3 PTCHD1 PTGER3 PTH1R PTN PTPN21 PTPRB PTPRC PTTG1 PURG PYGL PYGM PYROXD2 QKI RAB15 RAB26 RAB27B RAB3C RAB7B RACGAP1 RAD51AP1 RALGPS1 RALGPS2 RAPGEF3 RARRES2 RASA3 RASEF RASGRF2 RASIP1 RASL10A RBM47 RBMS3 RBP4 RBP7 RBPMS2 RDH5 RERGL RETSAT RFX2 RGMA RGN RGS1 RGS2 RGS6 RHOH RHOXF1 RHPN1 RIF1 RMI2 RNASE1 RNASE4 RNF150 RNF186 RNF222 ROBO4 ROPN1 ROPN1B ROR1 RPS24 RPS4Y2 RRAGD RRM2 RSPO1 RTKN RUNDC3B S100A14 S100A7 S100A8 S100B S100P SAA1 SAA2 SAA4 SACK1D SACK1H SAMD12 SAMD4A SAMD5 SAPCD2 SBK1 SCARA5 SCGB3A1 SCN3A SCN4B SCRN2 SDC1 SEL1L2 SELENOI SEMA3G SEMA6A SERINC2 SEZ6L2 SFRP1 SGCD SGCG SGO2 SGPP2 SH3BGRL2 SH3BP5 SHCBP1 SHE SHTN1 SIK2 SIX1 SLAMF8 SLC12A8 SLC16A7 SLC19A3 SLC1A4 SLC22A15 SLC22A3 SLC25A27 SLC26A3 SLC28A3 SLC29A4 SLC2A4 SLC37A1 SLC38A1 SLC39A11 SLC44A4 SLC6A14 SLC7A10 SLC7A3 SLC7A5 SLC7A8 SLCO1A2 SMC4 SMC6 SMR3B SMYD1 SNAP25 SNORC SNX21 SOBP SOD3 SORBS1 SORD SOSTDC1 SOX10 SOX4 SOX5 SOX6 SOX8 SPA17 SPAG1 SPAG5 SPATA22 SPATS2L SPDEF SPHKAP SPINT2 SPP1 SPRY2 SPTBN1 SPX SQLE SRD5A1 SRD5A3 SRPX SSPN SSX2IP ST14 STARD13 STAT5A STATH STBD1 STOX1 SULF1 SVEP1 SVIP SYN2 SYNE4 SYNM SYNPO2 TACC1 TACR1 TAL1 TBC1D30 TBX15 TBX5 TCEAL7 TCF15 TCF7L1 TCF7L2 TDO2 TEF TESC TESMIN TET2 TF TFAP2A TGFBR3 THRB THRSP TIMP4 TJP3 TK1 TLCD1 TLCD2 TLN2 TLR3 TMC5 TMEM100 TMEM125 TMEM132A TMEM132C TMEM220 TMEM37 TMEM45B TMEM47 TMEM63C TMEM71 TMEM79 TMTC1 TNFRSF12A TNMD TNNT3 TNPO1 TNS1 TNS2 TNXB TOM1L1 TOP2A TOX3 TP53AIP1 TPD52 TPM1 TPPP TPPP3 TPX2 TRAF4 TRARG1 TRDN TREM2 TRIB3 TRIM14 TRIM59 TRIP13 TSHZ2 TSLP TSPAN4 TTK TTYH1 TUBB3 TWIST2 TXNIP TYMS TYRO3 UBE2C UBE2T UHRF1 USHBP1 USP37 UST VAT1L VAV3 VEGFD VGLL3 VIT VKORC1L1 VLDLR VMP1 VSX1 WASF3 WIF1 XDH ZBTB16 ZFPM2 ZFX ZNF705G ZNF770 ZWINT
